Gene lists read by software from the paper's tables and supplementary files (Rummagene). Names were converted to human gene symbols, whatever the organism studied; row order is not kept.

Genes (9): ABCC9, GJA5, KCNA5, KCNJ2, KCNQ1, NPPA, NUP155, SCN10A, TBX5
Column: v1.xml-Table_1-Gene

Paper: PMC5260484
